Paper: PMC3700835
Gene lists read by software from the paper's tables and supplementary files (Rummagene). Names were converted to human gene symbols, whatever the organism studied; row order is not kept.

Column: 1471-2164-14-180.pdf-7-Gene
Genes (12): CD28 DFFB DLG1 FYN GRAP2 GRB2 IRAK1 NCK1 NCK2 TOLLIP TRAF2 TRAF6

Column: 1471-2164-14-180.pdf-8-Gene; 1471-2164-14-180.nxml--Gene_abbreviation
Caption: Table **6**  Selection of some of the novel relevant reproductive-related genes identified in the Turbot 3 databaseARACYP19AFSHRGSFGTCGDF9MND1MAD2AMHPTTG1IPSHBGSOX6SOX9SPATA13START-5START-7CYP11BVASAZPCZAR1
Genes (13): AMH DDX4 FSHR GDF9 MND1 PDX1 PTTG1IP SHBG SOX6 SOX9 SPATA13 ZAR1 ZP3
